Source: Rummagene, which extracts columns of genes from supplementary tables. Genes are given as human symbols even where the study used another organism, and not in the table's order.

Genes (7): ANGEL1, BECN1, BOLL, CDK5, IL17RE, LYAR, MBP
Column: EC-20-0147.nxml--Variables
Caption: and confirmed a significant correlation only between MBP and OM/TOA ratio (P = 0.035) (**Table 3**)  Multiple linear regression analysis of clinical characteristics, DNA methylation levels of candidate genes and OM/TOA ratio(constant)SexAgeDurationTRAbBECN1BOLLMBPANGEL1CDK5IL17RELYAR

Paper: PMC7354721
